Paper: PMC12596377
Source: Rummagene, which extracts columns of genes from supplementary tables. Genes are given as human symbols even where the study used another organism, and not in the table's order.

Column: 10753_2025_2275_MOESM3_ESM.xlsx-Sheet1-Unnamed_6
Genes (17): C1orf56, CYBA, HNRNPH1, JUN, LGALS1, LYZ, NCOR2, PPP1CB, RPL27A, RPL31, RPL36A, RPS17, RPS29, S100A8, S100A9, TMSB4X, TYROBP

Column: 10753_2025_2275_MOESM3_ESM.xlsx-Sheet1-Unnamed_13
Genes (23): AIF1, AP1S2, CD14, CST3, CTSS, FCER1G, FCN1, FOLR3, FOS, HLA-DRA, HLA-DRB1, LGALS2, LST1, LYZ, MNDA, MS4A6A, PSAP, S100A12, S100A8, S100A9, SERPINA1, TYROBP, VCAN
